Paper: PMC5751221
Source: Rummagene, which extracts columns of genes from supplementary tables. Genes are given as human symbols even where the study used another organism, and not in the table's order.

Column: ijms-18-02618.nxml--Unnamed_0
Caption: coevolving nucleotide pairs that were included in codons under positive selection (Table 1 and **Table 2**)  Number of coevolving nucleotide sites between pairs of genes of the melanocortin system using the ΔAIC thresholds based on the 0.95 percentile of the null distribution of ΔAIC obtained by simulation (see Methods). The percentiles 0.975 and 0.90 are given in Supplementary Materials Table S4ASIPAGRPPOMCPCSK1PCSK2MC1RMC2RMC3RMC4RMC5R
Genes (10): POMC, MC4R, PCSK1, MC5R, ASIP, MC1R, MC3R, MC2R, PCSK2, AGRP
